Paper: PMC5390115 (part 26 of 38)
Source: Rummagene, which extracts columns of genes from supplementary tables. Genes are given as human symbols even where the study used another organism, and not in the table's order.

Column: mmc3.xlsx-DE_Lists_Exp_1-HUVECs_HUV1_vs_H1_ES_cells
Genes (836): ABCA3, ABCA6, ABCA8, ABI3, ABI3BP, ABLIM3, ACE, ACKR3, ACVRL1, ADAM15, ADAM9, ADAMTS18, ADAMTS4, ADAMTS9, ADAMTSL1, ADCY4, ADGRA2, ADGRF5, ADGRG1, ADGRG6, ADGRL4, ADIRF, ADTRP, AFAP1, AGAP4, AGPAT3, AHNAK, AHNAK2, AHRR, ALDH1A1, ALDH1A2, ALDH1A3, ALX1, ANGPT2, ANGPTL4, ANKRD1, ANPEP, ANTXR2, ANXA1, ANXA2, ANXA4, APLN, APOL1, APOL3, ARHGAP18, ARHGAP20, ARHGAP24, ARHGAP29, ARHGAP31, ARHGDIB, ARHGEF15, ARHGEF28, ARHGEF37, ARID5B, ARSJ, ART4, ATG4A, ATOH8, ATOSB, ATP10D, ATP2B4, ATXN1, AXL, B2M, BACE2, BAG3, BAHCC1, BCAR3, BCL3, BCL6, BCL6B, BGN, BHLHE40, BMP1, BMP2, BMP4, BMP6, BMPR2, BMX, BNC1, BTBD19, BTG2, BTN3A2, C11orf91, C11orf96, C1QTNF5, C1QTNF6, CACNB3, CALCRL, CALHM5, CAMTA2, CAPN2, CARD16, CARD6, CARD8, CASP4, CASP7, CAV1, CAV2, CAVIN1, CAVIN2, CAVIN3, CBLN3, CCDC190, CCDC68, CCDC85A, CCDC92, CCDC9B, CCL14, CCN1, CCN2, CCRL2, CD109, CD163L1, CD274, CD44, CD59, CD68, CD9, CD93, CD99, CDH11, CDH13, CDH5, CDKN1A, CDKN2A, CDKN2B, CDKN2C, CDYL2, CERCAM, CFH, CFI, CHD3, CHST1, CLDN11, CLDN5, CLEC11A, CLEC14A, CLEC1A, CLIP4, CLMB, CNRIP1, CNTNAP1, CNTNAP3, CNTNAP3B, COL12A1, COL13A1, COL17A1, COL3A1, COL4A1, COL4A2, COL5A1, COL5A2, COL8A1, COLEC12, COMMD3, COMMD3-BMI1, COMT, COPZ2, CPA4, CPT1A, CRIM1, CRIP2, CRYL1, CSF2RB, CSF3, CSGALNACT1, CSGALNACT2, CSRP1, CST3, CTNND1, CTSB, CUBN, CXCL1, CXCL8, CXCR4, CYP1A1, DAB2, DAW1, DCBLD1, DDR2, DDX60L, DENND3, DEPP1, DHH, DHRS9, DIPK2B, DKK1, DKK3, DLC1, DLL4, DMTN, DNAH8, DNAJB4, DNASE1L1, DOCK10, DOCK4, DOCK8, DPF3, DPP7, DPYD, DUSP1, DUSP18, DUSP4, DYSF, ECE1, ECM1, ECSCR, EDN1, EFEMP1, EFEMP2, EFNA1, EFNB1, EGFL7, EHD2, EIF3CL, ELF1, ELF4, ELK3, ELMOD1, EMCN, EMP1, EMP3, ENDOD1, ENG, EPAS1, EPB41L3, EPS8, ERAP2, ERG, ESAM, ESM1, EVA1A, EVA1C, EVI2B, EXOC6, F2R, F2RL2, FAM107A, FAM114A1, FAM124B, FAM241A, FAM43A, FAT4, FBN1, FBRS, FCGRT, FERMT3, FILIP1L, FKBP9, FLI1, FLNB, FLNC, FLRT2, FN1, FNDC3B, FOSL1, FOSL2, FOXC1, FOXC2, FOXF1, FOXL1, FRMD3, FRMD4B, FSBP, FSTL3, FZD4, GABBR2, GALNT6, GAS2L1, GASK1B, GATA2, GATA3, GATA6, GBE1, GBGT1, GBP1, GBP2, GCKR, GDF15, GDF6, GGT5, GIMAP1, GIMAP1-GIMAP5, GIMAP2, GIMAP4, GIMAP6, GIMAP7, GIMAP8, GLCE, GLIPR1, GMPR, GNG11, GNS, GPR4, GPRC5A, GRAP, GRK5, GSDMC, GSTM3, GSTT2B, H6PD, HBEGF, HCLS1, HECW2, HEG1, HES2, HGSNAT, HHEX, HHIP, HIC1, HIP1R, HIVEP3, HLA-E, HOPX, HOXA10, HOXA11, HOXA3, HOXA4, HOXA5, HOXA6, HOXA7, HOXA9, HOXB2, HOXB3, HOXB4, HOXB6, HOXB7, HOXD1, HOXD4, HOXD8, HOXD9, HPCAL1, HRH1, HSPA4L, HSPB6, HSPG2, HTR1B, HTRA1, HYAL2, HYI, ICAM2, IDUA, IER3, IER5L, IFI16, IFI27, IFI44, IGFBP7, IKBIP, IL13RA1, IL15RA, IL17D, IL18R1, IL1R1, IL32, IL33, IL33R, IL6, IL6ST, IL7R, INHBA, INPP4B, INSYN2B, ITGA10, ITGA2, ITGA5, ITGB3, ITGB4, ITPKB, ITPRID2, ITPRIPL2, JAG2, JAK1, JCAD, JOSD2, JUN, KANK3, KCNJ2, KCTD12, KDELR3, KDM6B, KIAA1549L, KIF13B, KIFC3, KLF2, KLF6, KLF9, KLHL6, KRT15, KRT7, KRT80, KSR2, LAMA3, LAMA4, LAMB1, LAMB3, LAMP3, LAPTM5, LBX2, LDLRAD2, LGALS1, LGALS9, LIMCH1, LIMS2, LIMS3, LIPG, LIX1L, LMNA, LMO2, LNPEP, LOX, LOXL2, LPCAT2, LPXN, LRRC32, LRRC70, LRRC8C, LRRK1, LTBP2, LTBP3, LXN, LY6K, LY96, LYL1, LYPD1, LYST, LYVE1, MAFF, MALL, MAMLD1, MAN2A2, MAN2B2, MAP3K5, MAPK11, MAST4, MBNL1, MBNL2, MCAM, MCTP1, ME3, MECOM, MEDAG, MEF2C, MEGF6, MEIS1, MEIS2, MFNG, MFRP, MGARP, MGAT4A, MGLL, MGP, MICAL2, MICALL2, MICOS10-NBL1, MID2, MLIP, MLKL, MLLT6, MMP1, MMP10, MMP14, MMP2, MMRN1, MMRN2, MOV10L1, MPP4, MPZL2, MSRB3, MT1E, MT2A, MTSS1, MTUS1, MVP, MYCT1, MYEOV, MYO5A, MYOF, MYRIP, MYZAP, NAALADL2, NABP1, NAV3, NBL1, NBPF10, NBPF14, NCEH1, NCOA7, NDRG1, NEGR1, NEK6, NEXN, NFATC1, NFATC2, NFIA, NFIB, NFIC, NFIX, NHERF2, NLRP1, NNMT, NOL4L, NOS3, NOTCH4, NPAS2, NPDC1, NR2F1, NR2F2, NR3C2, NRBP2, NRCAM, NRG1, NRGN, NRN1, NRP1, NRP2, NT5E, NTN4, NTSR1, NUCB2, OAF, OAS1, OAS3, OPTN, OSBPL7, OSGIN1, P4HA2, P4HA3, PALM2AKAP2, PALMD, PARP10, PARP12, PARVA, PARVB, PAX9, PCDH10, PCDH12, PCDH7, PCDH9, PCDHGA12, PCDHGB5, PCGF5, PDCD1LG2, PDE10A, PDE3A, PDE7B, PDE8A, PDLIM4, PEAR1, PECAM1, PGBD3, PGF, PHC2, PHLDA2, PIEZO1, PIGZ, PIK3CG, PIR, PITPNM2, PLA2G4A, PLA2R1, PLAGL1, PLAT, PLAUR, PLCL1, PLD1, PLEC, PLEKHG1, PLK2, PLOD1, PLOD2, PLP2, PLPP4, PLSCR4, PLVAP, PLXNA2, PLXNA3, PLXNA4, PLXNB3, PLXND1, PMP22, PNMA2, PPFIBP1, PPM1F, PPP1R13L, PPP1R15A, PPP1R18, PPP1R9B, PREX1, PRKCE, PRKCH, PROCR, PROX1, PRR29, PRSS23, PRSS3, PTCHD4, PTGER4, PTGS1, PTGS2, PTHLH, PTPN22, PTPRB, PTPRE, PTPRM, PTX3, PVR, PXDC1, RAB11FIP5, RAB32, RAC2, RAI1, RAPH1, RARB, RASGRP3, RASIP1, RBMS2, RCN3, RELA, RELN, RFX2, RGCC, RGPD6, RGS11, RGS3, RGS4, RGS5, RHOB, RHOC, RHOJ, RIN2, RIN3, RIPOR1, RNASE1, RNASE4, RNF144B, RNF152, ROBO4, RPS6KA3, RPS6KA4, RUNX1, RUSC2, S100A10, S100A16, S100A6, S1PR1, S1PR3, SAMD5, SAMD9, SAMD9L, SASH1, SCARA3, SCARF1, SCN1B, SEC14L1, SEC14L2, SELP, SEMA3D, SEMA3F, SERPINB2, SERPINB8, SERPIND1, SERPINE1, SETD7, SFXN3, SGK1, SGK3, SGMS2, SGSH, SH2D3C, SH3BGRL3, SH3BP5, SH3RF3, SH3TC1, SHANK3, SHE, SHROOM4, SIAE, SIL1, SIM1, SIRPA, SIX2, SKAP2, SLC16A3, SLC1A1, SLC22A4, SLC30A4, SLC35E4, SLC40A1, SLC47A1, SLFN11, SLFN5, SMAD3, SMAD6, SMPD1, SMTN, SNCA, SNED1, SNRK, SOAT1, SOX17, SOX18, SOX7, SP100, SP140L, SPHK1, SPNS2, SPOCD1, SPOCK1, SPSB1, SPTBN5, SQOR, SRGN, SRPX, SRPX2, ST3GAL1, ST8SIA4, STAB1, STARD13, STARD8, STEAP1B, STING1, STX11, STX1A, SULT1B1, SULT1E1, SUN2, SUSD1, SVIL, SYNC, SYNE1, SYNE3, SYNM, SYNPO, SYTL3, SYTL4, TACC1, TACSTD2, TAGLN2, TAL1, TAMALIN, TANC1, TANK, TBC1D2, TBC1D9, TBX18, TBX3, TCAF2, TCIM, TCIRG1, TDRD10, TECPR1, TFEC, TFPI, TFPI2, TGFB1, TGFB1I1, TGFB2, TGFBI, TGFBR2, TGM2, THBD, THBS1, THSD1, THSD4, THSD7A, TICAM1, TIE1, TIMP2, TINAGL1, TIPARP, TIPE1, TIPE3, TLE2, TLL1, TLR4, TM4SF1, TMCC3, TMED7-TICAM2, TMEM106A, TMEM156, TMEM204, TMEM217, TMEM255B, TNFRSF10C, TNFRSF10D, TNFRSF14, TNFRSF1B, TNFRSF6B, TNFSF15, TNFSF18, TNFSF4, TNS1, TNS2, TOM1L2, TPP1, TRADD, TRIM34, TRIM38, TRIM47, TRIM7, TRPV4, TSHZ1, TSPAN8, TSPO, TTLL11, TXNRD2, TYK2, UAP1L1, UBA7, ULBP2, VAMP5, VEGFC, VEPH1, VIM, VWF, WDFY4, WLS, WWTR1, YPEL2, ZBTB47, ZEB1, ZEB2, ZFHX3, ZFPM2, ZMAT3, ZNF185, ZNF438, ZNF467, ZNF469, ZNF503, ZNF518B, ZNF521, ZNF703, ZNF804A

Column: mmc3.xlsx-DE_Lists_Exp_1-Unnamed_7
Genes (1602): A2ML1, AASS, ABAT, ABCA1, ABTB2, ACAP1, ACOXL, ACSS3, ACTA1, ACTC1, ACTL6B, ACTN3, ACVR2B, ADAM22, ADAMTS12, ADAMTS15, ADAMTS16, ADAMTS19, ADAMTS2, ADAMTS20, ADAMTS8, ADCY1, ADCY2, ADCY5, ADCY8, ADCYAP1R1, ADD2, ADGRG2, ADGRG5, ADGRL1, ADGRL3, ADGRV1, ADM2, ADORA1, ADRA2B, ADRA2C, AFAP1L2, AFP, AIF1, AIF1L, AJAP1, AK4, AKR1B15, ALDH5A1, ALDOC, ALG1L2, ALKAL2, ALOX5, ALPL, AMBP, AMT, ANK1, ANK2, ANK3, ANKRD24, ANKRD34B, ANO1, ANO5, ANO9, ANOS1, AP1M2, AP3B2, APOC1, APOE, ARC, ARHGAP44, ARHGAP8, ARHGAP9, ARHGEF16, ARHGEF19, ARHGEF35, ARHGEF4, ARHGEF40, ARHGEF5, ARID3A, ARID3B, ARK2C, ARNT2, ART5, ARTN, AS3MT, ASAH1, ASNS, ASPHD1, ASPNAT, ASS1, ASTN1, ATCAY, ATF3, ATL1, ATP10A, ATP12A, ATP1A2, ATP1A3, ATP1B2, ATP2A3, ATP2C2, ATP5MF-PTCD1, ATP8A1, ATP8A2, ATRNL1, AURKC, AUTS2, AXIN2, B3GALT1, B3GALT5, B3GAT1, B3GNT7, B4GALNT3, B4GALT4, BAIAP2L1, BAIAP2L2, BAIAP3, BARX1, BATF3, BCL11A, BCL11B, BDH1, BEND3, BEND4, BEND5, BEST2, BEX1, BEX2, BEX5, BICDL1, BICDL2, BMF, BMP7, BMPR1A, BOC, BRME1, BRSK1, BRSK2, BSN, BSPRY, BTBD17, C10orf105, C14orf132, C16orf89, C1QL1, C1QTNF4, C1S, C1orf116, C1orf210, C1orf94, C21orf91, C2orf15, C2orf81, C3, C3orf80, C6orf132, C6orf141, CA11, CA14, CA2, CA7, CA8, CABP1, CACNA1A, CACNA1B, CACNA1E, CACNA1H, CACNA2D2, CACNA2D3, CACNB2, CACNB4, CACNG4, CACNG7, CADM1, CADM2, CADPS, CALB1, CALB2, CALCB, CALCR, CALN1, CAMK2N2, CAMKV, CAMSAP3, CAP2, CAPN13, CAPN6, CARMIL1, CARMIL2, CARMIL3, CASQ1, CBLC, CBLN1, CBS, CCDC136, CCDC141, CCDC169-SOHLH2, CCDC180, CCDC181, CCDC184, CCDC74A, CCDC8, CCKBR, CCL26, CCNB1IP1, CCND2, CD177, CD200, CD24, CD248, CD4, CD72, CD74, CD83, CDC14B, CDC42BPG, CDC50B, CDH1, CDH3, CDH8, CDHR1, CDK18, CDK20, CDO1, CDON, CDS1, CECR2, CELF5, CELSR1, CELSR2, CELSR3, CENPH, CER1, CERS4, CES1, CES3, CFAP95, CGN, CHAC1, CHDH, CHGA, CHGB, CHPF, CHRDL1, CHRM3, CHRNA4, CHRNA9, CHRNB2, CHST13, CHST4, CHST6, CHST8, CHST9, CIART, CIB2, CILP2, CIMAP3, CKB, CKMT1A, CKMT1B, CLC, CLCNKB, CLDN1, CLDN10, CLDN19, CLDN23, CLDN3, CLDN4, CLDN6, CLDN7, CLYBL, CNFN, CNIH2, CNIH3, CNKSR1, CNKSR2, CNMD, CNN1, CNTN1, CNTN2, CNTNAP2, COBL, COCH, COL11A1, COL14A1, COL16A1, COL1A1, COL1A2, COL21A1, COL22A1, COL23A1, COL26A1, COL2A1, COL6A2, COL6A3, COL7A1, COL9A1, COL9A2, COL9A3, COLGALT2, CORO2A, CP, CPEB1, CPNE9, CPS1, CPVL, CPXM1, CPXM2, CPZ, CR2, CRABP1, CRABP2, CRB2, CRB3, CREB3L1, CRIP3, CRIPTO, CRMP1, CRYBB1, CRYBG2, CRYGD, CRYM, CSDC2, CSF2RA, CSMD1, CSMD2, CSPG5, CSRP2, CTAGE4, CTCFL, CTH, CTNNA2, CTNND2, CTSV, CTTNBP2, CUX2, CUZD1, CXADR, CXCL12, CXCL5, CXXC5, CYB5A, CYB5R2, CYP11A1, CYP1B1, CYP26A1, CYP2S1, DAAM2, DAB1, DACT1, DACT2, DAZL, DCAF12L1, DCAF12L2, DCC, DCLK1, DCLK3, DCX, DDR1, DDX25, DDX3Y, DEF6, DENND1C, DENND2A, DEPDC7, DES, DGKK, DHRS13, DIRAS1, DISP3, DLEU7, DLG2, DLG3, DLGAP1, DLGAP3, DLL3, DMKN, DNAAF4, DNAL1, DNALI1, DNER, DNM1, DNMT3A, DNMT3B, DOC2A, DOCK11, DOCK2, DOCK3, DPEP1, DPEP3, DPF1, DPP10, DPP6, DPPA2, DPPA4, DPYSL5, DRAXIN, DSC2, DSC3, DSCC1, DSG2, DSP, DTX1, DTX4, DUSP16, DUSP2, DUSP26, DYDC2, E2F5, ECEL1, ECRG4, EDA, EDARADD, EDNRB, EEPD1, EFHC2, EFHD1, EFNB3, EFS, EGF, EGLN3, EHD3, EIF1AY, ELAVL2, ELF3, ELN, ELOVL2, EMB, EMID1, EMILIN3, EMX1, ENHO, ENPP2, ENPP5, ENTREP1, ENTREP2, EPB41L4B, EPCAM, EPDR1, EPHA1, EPHA7, EPHA8, EPHB1, EPHX2, EPHX3, EPN3, EPPK1, EPS8L2, ERBB2, ERBB3, ERVMER34-1, ESPNL, ESRP1, ESRP2, ESYT3, F10, F13A1, FAAH, FAAH2, FABP3, FABP6, FABP7, FAM110B, FAM110C, FAM131B, FAM149A, FAM156B, FAM169A, FAM184A, FAM241B, FAT1, FAT3, FBLN1, FBLN2, FBN3, FBXO2, FBXO41, FCGBP, FCHO1, FCRL5, FERMT1, FEZF1, FGF11, FGF12, FGF13, FGF19, FGFBP3, FGFR2, FGFR3, FGFR4, FHDC1, FHIP1A, FIGNL2, FILIP1, FLVCR1, FMN2, FMNL1, FOXA3, FOXD3, FOXH1, FOXI3, FOXJ1, FOXL2, FRAS1, FRAT2, FREM2, FRZB, FSTL4, FUT9, FXYD6, FXYD7, FZD2, FZD3, FZD5, FZD7, GABRA1, GABRA3, GABRA5, GABRB3, GABRP, GABRQ, GAL, GAL3ST1, GAL3ST3, GALNT12, GALNT13, GALNT14, GALNT17, GALNT18, GALNT3, GAP43, GARIN5A, GAS1, GAS7, GASK1A, GATM, GCA, GCHFR, GCK, GCNT4, GDAP1, GDAP1L1, GDF3, GDPD2, GFPT2, GFRA1, GFRA2, GGT1, GGT7, GJA3, GJC3, GLB1L2, GLB1L3, GLDC, GLI1, GLS2, GLT1D1, GLUD2, GLYATL1, GNAL, GNAO1, GNG2, GNG4, GNG7, GOLGA6A, GOLGA6B, GOLGA6D, GOLT1A, GPC3, GPC4, GPC6, GPLD1, GPM6A, GPM6B, GPR160, GPR176, GPR19, GPR27, GPR63, GPRASP2, GPRC5B, GPRC5C, GPRIN2, GPT2, GPX3, GPX7, GRAMD2B, GRB7, GREB1, GRHL2, GRHL3, GRIA4, GRID2, GRIK2, GRIK3, GRIK5, GRIN2A, GRIN2B, GRIP1, GRIP2, GRK3, GRM2, GRM3, GRM4, GRPR, GRTP1, GSTO2, GUCA1A, GUCY2C, GULP1, GYG2, GYPC, H4C12, HAP1, HAPLN4, HAS2, HAS3, HCN4, HDAC9, HDDC2, HECW1, HENMT1, HEPH, HERC5, HES3, HESX1, HEYL, HHLA1, HHLA2, HLA-DOA, HLA-DPA1, HLA-DPB1, HLA-DQB1, HLA-DRA, HLA-DRB1, HMGCS1, HMSD, HMX2, HOMER2, HOOK1, HPCAL4, HPN, HRC, HRH2, HRH3, HS3ST2, HS3ST3A1, HS3ST3B1, HS3ST4, HS3ST5, HS6ST2, HSD11B2, HSD17B6, HSPA12A, HSPA2, HTR1A, HTR3A, HTR7, HUNK, ID4, IDO1, IFI30, IFITM1, IFNLR1, IGDCC3, IGDCC4, IGF2BP1, IGFBPL1, IGLON5, IGSF1, IGSF10, IGSF21, IGSF3, IGSF5, IGSF9, IGSF9B, IKZF1, IKZF2, IL15, IL17RD, IL20RA, IL2RB, IL34, IMPA2, INA, INAVA, INHBE, INPP5J, INSYN1, IQGAP2, IQSEC3, IRF4, IRS1, IRS4, IRX2, IRX4, ISLR2, ITGA2B, ITGA7, ITGA9, ITIH5, ITLN2, ITM2A, ITM2C, JAKMIP2, JAM2, JARID2, JDP2, JMJD7-PLA2G4B, JPH1, JPH3, JPH4, KATNAL2, KBTBD7, KCND2, KCNE3, KCNE5, KCNG3, KCNH2, KCNIP2, KCNK10, KCNK12, KCNK5, KCNMB4, KCNN1, KCNN2, KCNQ1, KCNQ2, KCNQ3, KCNQ4, KCNS3, KCNT2, KCTD14, KCTD8, KDF1, KDM5D, KHDRBS2, KIF17, KIF1A, KIF5A, KIF5C, KIRREL2, KLF15, KLF8, KLHDC7A, KLHDC8A, KLHDC9, KLHL14, KLHL23, KLK10, KLK13, KLK8, KLKB1, KLRG2, KNDC1, KREMEN2, KRT8, KRTCAP3, L1CAM, L1TD1, LAD1, LAMA1, LAMC3, LARGE1, LARGE2, LARP7, LAYN, LCK, LCP1, LCTL, LDHD, LEF1, LEFTY1, LEFTY2, LGALS3BP, LGALSL, LGI2, LHFPL4, LHPP, LIF, LIN28A, LIN28B, LIN7A, LINGO1, LITAF, LLGL2, LMO3, LMTK3, LNP1, LONRF1, LOXL3, LPAR2, LPAR3, LPAR4, LPL, LRAT, LRATD2, LRFN2, LRGUK, LRP1, LRP2, LRRN1, LRRN2, LRRTM3, LRRTM4, LSAMP, LSR, LY75-CD302, LZTS1, M1AP, MACC1, MACROH2A2, MAD2L2, MAFA, MAGEA4, MAGEL2, MAL2, MAN1C1, MAOB, MAP3K9, MAP4K1, MAP7, MAP9, MAPK4, MAPK8IP2, MARVELD2, MARVELD3, MASP1, MAST1, MAT1A, MATK, MATN4, MBTD1, MCF2L, MCOLN2, MCOLN3, MED12L, MEGF10, MEIS3, MFAP4, MFGE8, MGAT3, MGMT, MID1IP1, MKX, MLF1, MLPH, MMP23B, MMP25, MMP9, MOB3B, MOXD1, MPP2, MPP7, MRGPRF, MSC, MSH2, MSI1, MT1G, MT1H, MT1X, MTARC1, MTCL3, MTMR8, MUC12, MX2, MXRA8, MYBPC2, MYCN, MYH14, MYH2, MYO1F, MYO3A, MYO5B, MYOCD, MYOZ1, MYOZ3, MYSM1, N4BP3, NAALAD2, NALF2, NANOG, NAP1L2, NAP1L3, NCALD, NCAM1, NCAN, NCOA2, NDN, NDRG2, NDUFC2-KCTD14, NECAB1, NEFL, NEFM, NELL2, NEO1, NETO1, NFASC, NGFR, NHLH2, NHS, NIBAN1, NKAIN1, NKAIN4, NKD1, NKD2, NKX1-2, NLGN3, NLGN4X, NLGN4Y, NME1-NME2, NMNAT2, NMRK2, NMU, NODAL, NOS2, NOTCH3, NPAS1, NPFFR2, NPTX2, NPY1R, NR1H3, NR6A1, NRN1L, NRXN1, NRXN2, NSUN5, NSUN7, NT5M, NTN1, NTRK3, NTS, NUAK2, NUDT10, NUP210, NUP62CL, NUTM1, NXPH2, OBSCN, OBSL1, OCLN, OGDHL, OLFM1, OLFM2, OLFML2A, OLFML2B, OLFML3, ONECUT2, OPCML, OPLAH, OPTC, OR52A1, OTULINL, OTX2, OVOL1, OVOL2, P2RX5, P2RY1, PABPC4L, PACSIN1, PADI2, PADI3, PAH, PAIP2B, PAK1, PAK3, PAK6, PALD1, PALM2AKAP2, PALM3, PAMR1, PANK1, PAQR5, PAQR9, PARD6G, PARM1, PARP8, PATJ, PBX1, PCBP3, PCDH11X, PCDH18, PCDH20, PCDHA1, PCDHA11, PCDHA12, PCDHA2, PCDHA4, PCDHA6, PCDHAC1, PCDHB15, PCDHB16, PCDHB2, PCDHB5, PCDHGC4, PCK2, PCLO, PCOLCE, PCOLCE2, PCSK1N, PCSK9, PCYT1B, PDE3B, PDE9A, PDGFRA, PDGFRB, PDPN, PDZD2, PDZD4, PDZRN3, PEG3, PFKFB2, PGAM4, PGAP4, PGBD5, PHC1, PHF21B, PHGDH, PHLPP1, PHYHD1, PIANP, PID1, PIK3AP1, PIK3R5, PIM1, PIM2, PIP5K1B, PIPOX, PIWIL2, PKD1L2, PKDCC, PKIB, PKP1, PKP2, PKP3, PLA2G3, PLA2G4C, PLBD1, PLCH1, PLCXD1, PLEKHB1, PLEKHG4B, PLEKHG6, PLEKHH1, PLP1, PLPPR3, PLPPR4, PLPPR5, PLXDC2, PMAIP1, PMEL, PNMA3, PNMA6A, PNMA8B, PNPLA3, PNPLA5, POC1B-GALNT4, PODXL2, POU2F1, POU3F1, POU5F1, PPAN-P2RY11, PPFIA3, PPL, PPM1E, PPM1H, PPM1J, PPM1N, PPP1R14A, PPP1R17, PPP1R1A, PPP1R1B, PPP1R9A, PPP2R2B, PPP2R2C, PPP4R4, PRDM14, PRELP, PRIMA1, PRKCB, PRKCG, PRKCQ, PRKCZ, PRKG2, PROB1, PROCA1, PRODH, PROM1, PROM2, PRRX2, PRSS12, PRSS16, PRSS8, PSAT1, PSD, PSD4, PTBP2, PTCHD1, PTGIS, PTN, PTP4A3, PTPN13, PTPN3, PTPN5, PTPN6, PTPRN, PTPRN2, PTPRT, PTPRU, PTPRZ1, PXYLP1, PYGM, QPRT, RAB11FIP1, RAB11FIP4, RAB17, RAB25, RAB34, RAB37, RAB39A, RAB39B, RAB3C, RADIL, RADX, RALGPS1, RAP1GAP, RAP1GAP2, RARRES2, RASAL1, RASD2, RASEF, RASGEF1A, RASGRF2, RASGRP2, RASL10B, RASL11B, RASL12, RBFOX3, RBM11, RBM47, RBP1, RBPJL, RBPMS2, RCAN2, RCOR2, RDH12, RDM1, REC8, REEP2, REM2, RET, RGL3, RGMA, RGPD2, RGS16, RGS7, RGS9, RHBDL3, RHOH, RHOU, RIC3, RIMBP3, RIMKLA, RIMS2, RIMS3, RIMS4, RIPK4, RIPOR2, RMI2, RND1, RND2, RNF103-CHMP3, RNF112, RNF125, RNF150, RNF157, RNF175, RNF182, ROR2, RORB, RPRM, RPS4Y1, RRAGD, RSPO4, RTN1, RTN4R, RTN4RL2, RTP1, RUBCNL, RUNDC3A, RYR1, RYR2, S100A14, S100A4, S1PR5, SACK1B, SACK1E, SACK1F, SACK1H, SALL1, SALL2, SALL3, SALL4, SARDH, SBK1, SCAMP5, SCAND3, SCG2, SCG3, SCG5, SCGB3A2, SCML2, SCN4A, SCNN1A, SDC2, SDK2, SEC14L4, SEC14L5, SELENOP, SELENOV, SEMA3B, SEMA5A, SEMA5B, SEMA6A, SEMA7A, SEMG1, SEPHS1, SEPTIN3, SEPTIN4, SERPINF1, SERPING1, SEZ6, SEZ6L2, SFMBT2, SFN, SFRP1, SFRP2, SFRP5, SFTPB, SH2B2, SH2D2A, SH2D3A, SH2D4A, SH3GL2, SH3GL3, SHANK2, SHF, SHISA6, SHISAL1, SHISAL2B, SINHCAF, SIT1, SLA, SLAIN1, SLC12A1, SLC12A8, SLC13A3, SLC13A4, SLC13A5, SLC15A1, SLC15A3, SLC16A10, SLC16A14, SLC16A2, SLC16A9, SLC1A3, SLC1A6, SLC22A15, SLC22A17, SLC22A23, SLC22A3, SLC24A3, SLC27A2, SLC27A6, SLC29A2, SLC2A1, SLC2A14, SLC2A3, SLC30A2, SLC30A3, SLC34A2, SLC35F1, SLC37A2, SLC38A4, SLC39A8, SLC44A3, SLC46A1, SLC51A, SLC52A3, SLC6A15, SLC6A9, SLC7A10, SLC7A3, SLC7A5, SLC7A8, SLC8A2, SLCO1A2, SLCO4C1, SLCO5A1, SLITRK1, SLITRK3, SLITRK4, SLITRK5, SMIM24, SMOC2, SMPDL3B, SMTNL2, SNCB, SNRPN, SNTB1, SNTG2, SNURF, SNX10, SOCS1, SOCS2, SOD3, SORBS1, SORCS1, SORCS3, SORL1, SORT1, SOX11, SOX15, SOX2, SOX3, SOX9, SPATA16, SPEG, SPIB, SPIN2A, SPINT1, SPINT2, SPMIP5, SPOCK2, SPP1, SPRY1, SPSB4, SPTB, SPTBN4, SPTSSB, SRRM3, SRRM4, SSC4D, ST14, ST6GAL2, ST6GALNAC5, ST8SIA3, ST8SIA5, STAC, STAC2, STK26, STK33, STMN3, STON2, STOX1, STOX2, STRA6, STX1B, STXBP5L, STXBP6, SULT1C2, SULT4A1, SUSD2, SUSD3, SUSD4, SV2A, SYCP2L, SYK, SYN1, SYN2, SYN3, SYNDIG1, SYNDIG1L, SYNE4, SYNGR3, SYP, SYPL2, SYT12, SYT13, SYT14, SYT2, SYT4, SYT6, SYT7, SYTL1, SYTL2, TAC3, TACR3, TAFA4, TAFA5, TAGLN3, TBL1Y, TC2N, TCEAL2, TCERG1L, TCL1A, TCL1B, TDRP, TEAD3, TENM1, TENM2, TENT5B, TERF1, TERT, TESC, TET1, TFAP2C, TFCP2L1, TGFA, THBS2, THBS4, THNSL2, THY1, TIAM1, TIMP3, TIMP4, TJP3, TLCD1, TLCD3B, TLCD4, TLN2, TMC5, TMEFF1, TMEM121B, TMEM125, TMEM132B, TMEM132D, TMEM132E, TMEM145, TMEM151B, TMEM178A, TMEM198, TMEM200B, TMEM253, TMEM26, TMEM59L, TMEM63C, TMEM74, TMEM92, TMPRSS2, TMSB15A, TMSB4Y, TMT1B, TNC, TNFRSF8, TNFSF11, TNFSF12-TNFSF13, TNK1, TNNC1, TNNC2, TNNI1, TNNI3, TNNT1, TNNT2, TNXB, TOM1L1, TOX3, TPD52L1, TRABD2A, TRDN, TRHDE, TRIB2, TRIL, TRIM24, TRIM36, TRIM45, TRIM54, TRIM6, TRIM6-TRIM34, TRIM61, TRIM71, TRIM9, TRIML2, TRO, TRPA1, TRPM3, TRPM6, TSPAN2, TSPAN33, TSPAN7, TSPOAP1, TSTD1, TTC39A, TTC9, TTYH1, TUBB2B, TUBB4A, TULP1, TVP23A, UBE2L6, UBXN10, UCMA, UCP2, UGT3A1, UGT3A2, UNC13A, UNC5B, UNC5D, UNC79, URGCP-MRPS24, USH1G, USP43, USP44, USP51, USP9Y, UST, UTF1, UTY, VANGL2, VASH2, VASN, VAT1L, VAV1, VAV3, VCAN, VENTX, VGF, VIL1, VIPR1, VIPR2, VLDLR, VRTN, VSIG10L, VSNL1, VWA1, VWC2, VWDE, WDFY2, WDR17, WDR72, WDR86, WFDC2, WFIKKN1, WIF1, WIPF3, WNK2, WNK3, WNT5A, WNT5B, WWC1, XK, XKR7, XYLT1, YBX2, ZBTB12, ZBTB3, ZBTB46, ZBTB8B, ZDHHC15, ZDHHC22, ZFHX2, ZFP42, ZFR2, ZFY, ZIC2, ZIC3, ZIC5, ZIK1, ZMAT4, ZNF114, ZNF135, ZNF141, ZNF154, ZNF165, ZNF219, ZNF239, ZNF253, ZNF256, ZNF334, ZNF385C, ZNF385D, ZNF397, ZNF415, ZNF418, ZNF423, ZNF454, ZNF462, ZNF483, ZNF488, ZNF506, ZNF519, ZNF532, ZNF558, ZNF559-ZNF177, ZNF572, ZNF582, ZNF641, ZNF648, ZNF649, ZNF660, ZNF667, ZNF682, ZNF69, ZNF695, ZNF711, ZNF732, ZNF80, ZNF844, ZNF853, ZNF878, ZNF883, ZNF90, ZNF93, ZNF98, ZSCAN10, ZSCAN18

Column: mmc3.xlsx-DE_Lists_Exp_1-Primary_Pericytes_PC_vs_H1_ES_cells
Genes (895): A2M, ABCA13, ABCA4, ABCA8, ABCC3, ABI3BP, ABLIM3, ABTB1, ACTA2, ACTG2, ACVRL1, ADAM12, ADAM33, ADAM9, ADAMTS1, ADAMTS12, ADAMTS14, ADAMTS15, ADAMTS2, ADAMTS6, ADAMTS9, ADAMTSL1, ADAMTSL4, ADAMTSL5, ADARB1, ADCY6, ADGRA2, ADGRL4, ADORA2B, AFAP1, AFF3, AGAP4, AGMO, AGPAT3, AGTR1, AHNAK, AHNAK2, AHR, AHRR, ALCAM, ALDH1L2, ALDH3B1, ALPK2, ANGPTL4, ANKH, ANKRD1, ANKRD34A, ANPEP, ANTXR2, ANXA1, ANXA2, ANXA4, AOX1, APBA1, APLN, APOL1, APOL3, APOLD1, AQP1, AREG, ARHGAP10, ARHGAP24, ARHGAP29, ARHGDIB, ARHGEF17, ARHGEF28, ARID5B, ARPC4-TTLL3, ARRDC4, ARSJ, ASB5, ASPH, ATOH8, ATP10D, ATP2B4, ATP8B1, ATXN1, AXL, B2M, B3GALT2, BACE1, BAG3, BAHCC1, BCL6, BDKRB2, BGN, BHLHE40, BHLHE41, BICC1, BMP1, BNIP3, BST1, BTBD19, BTN3A1, BTN3A2, BTN3A3, C11orf96, C1QTNF1, C7, CA12, CACNA1C, CALHM5, CAMK2D, CAMK2N1, CAMTA2, CAPN2, CARD16, CASP1, CASP4, CASP7, CAT, CATSPERT, CAV1, CAV2, CAVIN1, CAVIN2, CAVIN3, CBLN3, CCBE1, CCDC102B, CCDC3, CCDC68, CCDC80, CCDC92, CCDC9B, CCL28, CCN1, CCN2, CCN4, CD109, CD163L1, CD248, CD302, CD44, CD59, CD68, CD82, CD93, CD99, CDH11, CDH13, CDH15, CDH6, CDKN1A, CDKN2A, CDKN2B, CDKN2C, CDX1, CEBPD, CEMIP, CERCAM, CFB, CFD, CFH, CHD3, CHRNA1, CLDN11, CLEC11A, CLEC3B, CLIP3, CLIP4, CLSTN2, CMKLR1, CNRIP1, CNTNAP1, CNTNAP3B, COL11A1, COL12A1, COL13A1, COL15A1, COL16A1, COL1A1, COL1A2, COL3A1, COL4A1, COL4A2, COL5A1, COL5A2, COL5A3, COL6A1, COL6A2, COL6A3, COL7A1, COL8A1, COLEC12, COMMD3, COMT, COPZ2, CORIN, CORO2B, COX7A1, COXFA4L2, CPA4, CPE, CPEB2, CPED1, CPNE7, CPQ, CREB3L1, CRIM1, CSAG1, CSF1, CSPG4, CST3, CTF1, CTHRC1, CTIF, CTNND1, CTSB, CTSF, CTSK, CXCL1, CXCL8, CYBRD1, CYGB, CYP26B1, DAAM2, DAB2, DCDC2, DCN, DDR2, DDX60L, DENND2A, DENND3, DEPP1, DES, DKK1, DKK3, DLC1, DMD, DNAH1, DNAJB4, DNASE1L1, DOCK10, DPF3, DPYD, DRP2, DUSP1, DUSP10, DUSP18, DYNLT3, EBF1, EBF2, ECE1, ECM1, ECM2, EDIL3, EDN1, EDNRA, EFEMP2, EGFR, EGLN1, EHBP1L1, EHD2, EHD3, ELF4, ELK3, EMILIN1, EMP1, EMP3, ENDOD1, ENG, EPAS1, EPHA7, EPS8, EPSTI1, ERAP2, EREG, EVA1A, EVA1B, EYA4, F2RL2, F3, FABP4, FAM114A1, FAM162B, FAP, FAS, FAT4, FBLN5, FBN1, FBRS, FBXL2, FBXL8, FGF1, FGF5, FIBIN, FILIP1L, FKBP7, FKBP9, FLI1, FLNC, FLT3LG, FMN1, FMN2, FMO3, FN1, FOSL1, FOSL2, FOXC1, FOXC2, FOXD1, FOXF1, FOXF2, FOXL1, FOXP2, FRMD6, FSBP, FSTL3, FZD1, G0S2, GALNT10, GALNT15, GALNT5, GAS6, GASK1B, GATA6, GBE1, GBP1, GBP2, GBP3, GDF15, GDF5, GGT5, GIPC3, GLIPR1, GLIS1, GLIS3, GLRB, GNG11, GOLGA8A, GPER1, GPNMB, GPR155, GPR39, GPRC5A, GREM1, GRK5, GSTT2B, H6PD, HCAR1, HCFC2, HCN2, HEG1, HFE, HGF, HGSNAT, HHAT, HHIP, HIC1, HIVEP3, HLX, HOXB2, HOXB3, HOXB4, HOXB5, HOXB6, HPCAL1, HRH1, HSD17B2, HSF4, HSPB6, HTR2B, HTRA1, IAH1, IDUA, IER5L, IFI16, IFI44, IFI6, IFIT1, IFIT2, IFIT3, IFIT5, IGF2, IGFBP1, IGFBP4, IGFBP5, IGFBP6, IGFBP7, IGFN1, IL11, IL1R1, IL6ST, INHBA, INMT, INPP4B, INSYN2B, IQSEC3, IRAG1, IRF1, IRX3, ISLR, ITGA10, ITGA11, ITGA2, ITGA3, ITGA4, ITGA5, ITGA8, ITGB3, ITGB4, ITGBL1, ITPRID2, ITPRIPL2, JAK2, JCAD, JOSD2, JUN, KAT2B, KCNE4, KCNMA1, KCTD21, KDELR3, KDM6B, KIAA1549L, KIAA1755, KIFAP3, KIFC3, KLF2, KLF4, KLF6, KLF9, KLHL41, KLHL5, KRABD1, KRT80, LAMA2, LAMA4, LAMB1, LAMB2, LAMB3, LDLRAD2, LGALS1, LGALS3, LGALS3BP, LIF, LIX1L, LMNA, LMO7, LMOD1, LOX, LOXL1, LOXL2, LOXL4, LPAR1, LPIN1, LPIN3, LRRC17, LRRC32, LRRC8C, LRRN4CL, LSP1, LTBP1, LTBP2, LTBP3, LTBR, LUM, LURAP1L, LY6K, LYST, LYVE1, MAB21L2, MAF, MAML2, MAMLD1, MAN1A1, MAN2B2, MAP1A, MAP1LC3A, MAP3K20, MAP3K5, MAP3K7CL, MAPK10, MARCHF4, MBNL1, MBNL2, ME1, ME3, MECOM, MEF2C, MEGF9, MEIS1, MEIS2, MEOX2, METRNL, MGARP, MGLL, MICAL2, MICALL2, MICOS10-NBL1, MLKL, MLLT3, MLLT6, MLPH, MMP1, MMP2, MN1, MOB3A, MORC4, MPP4, MR1, MRC2, MSRB3, MSX1, MT1A, MT1E, MT2A, MTUS1, MUSK, MVP, MXD4, MXRA5, MXRA7, MXRA8, MYBPH, MYH3, MYH8, MYO18A, MYOD1, MYOF, MYOG, MYPN, NAALADL2, NABP1, NACAD, NAV3, NBL1, NBPF10, NBPF14, NCKAP5, NDRG1, NEDD4, NEK6, NEXN, NFIC, NFIX, NHERF2, NIBAN2, NID1, NID2, NIM1K, NKAPL, NKX6-1, NLRC5, NLRP1, NNMT, NPAS2, NPR3, NPTX1, NR2F1, NR2F2, NRBP2, NRN1, NRP1, NT5E, NTN4, NTSR1, NXPH4, OAF, OAS3, OLAH, OLFML1, OPTN, OSBPL5, OSMR, OSR1, OXTR, P4HA1, P4HA2, P4HA3, PAG1, PALLD, PALMD, PAM, PAMR1, PAPPA, PARP10, PARVA, PAX8, PC, PCDH9, PCDHGA12, PCDHGA2, PCDHGA3, PCDHGA4, PCDHGA6, PCDHGA7, PCDHGB3, PCDHGB5, PCDHGC3, PCGF5, PCOLCE, PDCD1LG2, PDE7B, PDE8A, PDGFC, PDGFRA, PDGFRB, PDLIM4, PEAR1, PFKFB4, PHC2, PHLDA1, PHLDA2, PIEZO1, PIK3IP1, PKNOX2, PLA2R1, PLAAT4, PLAGL1, PLAT, PLAU, PLAUR, PLCE1, PLCH2, PLD1, PLEC, PLEKHA2, PLOD1, PLOD2, PLP2, PLSCR4, PLXNA3, PLXNB3, PML, PMP22, POLR2J2, POLR3GL, PPARG, PPFIA4, PPFIBP1, PPP1R18, PPP1R3C, PPP1R3G, PPP1R9B, PPP2R5B, PPP3CC, PRAF2, PRDM8, PRKCA, PRKCE, PRR16, PRRX1, PRSS12, PRSS23, PRSS3, PRSS53, PSD4, PTCHD4, PTGDR2, PTGDS, PTGER2, PTGER4, PTGFR, PTGS1, PTPRM, PTX3, PXDC1, PYGB, PYROXD2, RAB11FIP5, RAB27B, RAB40B, RAC2, RAI1, RANBP3L, RARB, RBM20, RBM24, RBMS2, RCAN1, RCN3, RELN, RFTN1, RFTN2, RGCC, RGMB, RGS10, RGS20, RGS4, RHOB, RHOBTB3, RHOJ, RIMS1, RIN1, RIN2, RIN3, RIPOR1, RNASE4, RNASEL, ROBO4, RRAS, RUNX1, RUNX2, RUSC2, RWDD2B, S100A10, S100A16, S100A6, S1PR3, SAMD5, SAMD9, SAMD9L, SCARA3, SCG2, SCN2A, SCUBE3, SEC14L2, SEC16B, SEC31B, SECTM1, SEMA3C, SEMA5A, SEMA6D, SEMA7A, SERPINA3, SERPINE1, SETD7, SFXN3, SGCA, SGCD, SGIP1, SGK3, SGMS2, SH3RF3, SH3TC2, SHOX2, SIAE, SIL1, SIRT2, SIX1, SIX2, SLC14A1, SLC16A12, SLC16A3, SLC16A4, SLC16A6, SLC1A1, SLC1A4, SLC30A4, SLC31A2, SLC6A1, SLC7A14, SLC8A1, SLFN11, SLFN5, SLITRK2, SMAD3, SMARCD3, SMPD1, SMTN, SNAI2, SNED1, SOAT1, SP100, SP140L, SPARC, SPATA18, SPHK1, SPOCD1, SPON2, SPRYD3, SPSB1, SPTLC3, SQOR, SRGAP1, SRGN, SRPX, SRPX2, SSC5D, SSPN, STARD13, STEAP3, STING1, STS, STXBP5, SVEP1, SVIL, SYNC, SYNE1, SYNE3, SYNM, SYTL4, TACC1, TANC2, TBC1D19, TBC1D2, TBC1D8B, TBC1D9, TBX15, TBX18, TBX2, TBX3, TBX5, TBXA2R, TCAF2, TCEA3, TCIM, TCIRG1, TENM4, TFAP2C, TFEB, TFPI, TFPI2, TGFB1I1, TGFB2, TGFB3, TGFBI, TGFBR2, TGM2, THBS1, THBS2, THBS3, THSD4, TICAM1, TICAM2, TIMP1, TIMP2, TIMP3, TIPARP, TLR4, TLR6, TM4SF1, TMED7-TICAM2, TMEFF2, TMEM119, TMEM158, TMEM204, TMEM263, TNFAIP3, TNFRSF10D, TNFRSF14, TNFRSF19, TNFRSF1B, TNFRSF6B, TNFSF4, TNS1, TNS2, TOM1L2, TP53INP2, TRADD, TRAM2, TRIM34, TRIM38, TRIM4, TRIM55, TRPA1, TRPC6, TRPV2, TSHZ1, TSPO, TWIST1, TXNIP, UACA, UAP1L1, UBA7, UBASH3B, UCN2, VAMP5, VASN, VCAM1, VDR, VEGFC, VGLL3, VIM, VSIR, WIPF1, WIPI1, WLS, WNT16, WNT5A, WNT5B, WNT7B, XIRP1, ZBTB16, ZBTB38, ZBTB47, ZCCHC24, ZEB1, ZEB2, ZFHX4, ZFPM2, ZHX3, ZIC1, ZIC4, ZMAT3, ZNF25, ZNF469, ZNF503, ZNF575, ZNF703, ZNF804A, ZNF862, ZP1
